Paper: PMC9476564
Source: Rummagene, which extracts columns of genes from supplementary tables. Genes are given as human symbols even where the study used another organism, and not in the table's order.

Column: 12935_2022_2700_MOESM4_ESM.xlsx-Sheet1-Supplementary_Table_3_The_gene_list_of_the_ferroptosis-related_genes
Caption: studies [15–17], we obtained 259 FRGs, and the list is shown in Additional file **4**  Additional file 4: Table S4. The gene list of the ferroptosis-related genes
Genes (240): ABCC1 ACO1 ACSF2 ACSL3 ACSL4 ACVR1B AGPAT3 AIFM2 AKR1C1 AKR1C2 AKR1C3 ALB ALOX12 ALOX12B ALOX15 ALOX15B ALOX5 ALOXE3 ANGPTL7 ANO6 ARRDC3 ASNS ATF3 ATF4 ATG13 ATG16L1 ATG3 ATG4D ATG5 ATG7 ATM ATP5MC3 ATP6V1G2 AURKA BACH1 BAP1 BECN1 BID BMAL1 BNIP3 BRD4 CA9 CAPG CARS1 CAV1 CBS CD44 CDKN1A CDKN2A CDO1 CEBPG CHAC1 CHMP5 CHMP6 CISD1 CISD2 CS CXCL2 CYBB DDIT3 DDIT4 DNAJB6 DPP4 DRD4 DRD5 DUOX1 DUOX2 DUSP1 EGFR EGLN2 EIF2AK4 EIF2S1 ELAVL1 EMC2 ENPP2 EPAS1 FADS2 FANCD2 FBXW7 FH FLT3 FTH1 FTL FTMT G6PD GABARAPL1 GABARAPL2 GABPB1 GCH1 GCLC GDF15 GLS2 GOT1 GPT2 GPX2 GPX4 HAMP HAVCR1 HBA1 HELLS HERPUD1 HIC1 HIF1A HILPDA HMGB1 HMOX1 HNF4A HRAS HSD17B11 HSF1 HSPA5 HSPB1 IDH1 IFNG IL33 IL6 IREB2 ISCU JDP2 JUN KEAP1 KLHL24 KRAS LAMP2 LONP1 LPCAT3 LPIN1 LURAP1L MAFG MAP1LC3A MAP3K5 MAPK1 MAPK14 MAPK3 MAPK8 MAPK9 MIOX MT1G MT3 MTDH MTOR MUC1 MYB NCF2 NCOA4 NF2 NFE2L2 NFS1 NGB NNMT NOS2 NOX1 NOX3 NOX4 NOX5 NQO1 NRAS OTUB1 OXSR1 PANX1 PCK2 PEBP1 PGD PHKG2 PIK3CA PLIN2 PLIN4 PML PRDX1 PRDX6 PRKAA1 PRKAA2 PROM2 PSAT1 PTGS2 RB1 RELA RGS4 RIPK1 RPL8 RRM2 SAT1 SCD SCP2 SELENOS SESN2 SETD1B SIRT1 SLC1A4 SLC1A5 SLC2A1 SLC2A12 SLC2A14 SLC2A3 SLC2A6 SLC2A8 SLC38A1 SLC3A2 SLC40A1 SLC7A11 SLC7A5 SNX4 SOCS1 SP1 SQSTM1 SRC SRXN1 STAT3 STEAP3 STMN1 TF TFAP2C TFR2 TFRC TGFBR1 TLR4 TMBIM4 TNFAIP3 TP53 TP63 TRIB3 TSC22D3 TUBE1 TXNIP TXNRD1 UBC ULK1 ULK2 VDAC2 VEGFA VLDLR WIPI1 WIPI2 XBP1 YWHAE YY1AP1 ZEB1 ZFP36 ZFP69B ZNF419

Column: 12935_2022_2700_MOESM4_ESM.xlsx-Sheet1-Unnamed_2
Caption: studies [15–17], we obtained 259 FRGs, and the list is shown in Additional file **4**  Additional file 4: Table S4. The gene list of the ferroptosis-related genes
Genes (240): ABCC1 ACO1 ACSF2 ACSL3 ACSL4 ACVR1B AGPAT3 AIFM2 AKR1C1 AKR1C2 AKR1C3 ALB ALOX12 ALOX12B ALOX15 ALOX15B ALOX5 ALOXE3 ANGPTL7 ANO6 ARRDC3 ASNS ATF3 ATF4 ATG13 ATG16L1 ATG3 ATG4D ATG5 ATG7 ATM ATP5MC3 ATP6V1G2 AURKA BACH1 BAP1 BECN1 BID BMAL1 BNIP3 BRD4 CA9 CAPG CARS1 CAV1 CBS CD44 CDKN1A CDKN2A CDO1 CEBPG CHAC1 CHMP5 CHMP6 CISD1 CISD2 CS CXCL2 CYBB DDIT3 DDIT4 DNAJB6 DPP4 DRD4 DRD5 DUOX1 DUOX2 DUSP1 EGFR EGLN2 EIF2AK4 EIF2S1 ELAVL1 EMC2 ENPP2 EPAS1 FADS2 FANCD2 FBXW7 FH FLT3 FTH1 FTL FTMT G6PD GABARAPL1 GABARAPL2 GABPB1 GCH1 GCLC GDF15 GLS2 GOT1 GPT2 GPX2 GPX4 HAMP HBA1 HELLS HERPUD1 HIC1 HIF1A HILPDA HMGB1 HMOX1 HNF4A HRAS HSD17B11 HSF1 HSPA5 HSPB1 IDH1 IFNG IL33 IL6 IREB2 ISCU JDP2 JUN KEAP1 KLHL24 KRAS LAMP2 LONP1 LPCAT3 LPIN1 LURAP1L MAFG MAP1LC3A MAP3K5 MAPK1 MAPK14 MAPK3 MAPK8 MAPK9 MIOX MT1G MT3 MTDH MTOR MUC1 MYB NCF2 NCOA4 NF2 NFE2L2 NFS1 NGB NNMT NOS2 NOX1 NOX3 NOX4 NOX5 NQO1 NRAS OTUB1 OXSR1 PANX1 PCK2 PEBP1 PGD PHKG2 PIK3CA PLIN2 PLIN4 PML PRDX1 PRDX6 PRKAA1 PRKAA2 PROM2 PSAT1 PTGS2 RB1 RELA RGS4 RIPK1 RPL8 RRM2 SAT1 SCD SCP2 SELENOS SESN2 SETD1B SIRT1 SLC1A4 SLC1A5 SLC2A1 SLC2A12 SLC2A14 SLC2A3 SLC2A6 SLC2A8 SLC38A1 SLC3A2 SLC40A1 SLC7A11 SLC7A5 SNX4 SOCS1 SP1 SQSTM1 SRC SRXN1 STAT3 STEAP3 STMN1 TAFAZZIN TF TFAP2C TFR2 TFRC TGFBR1 TLR4 TMBIM4 TNFAIP3 TP53 TP63 TRIB3 TSC22D3 TUBE1 TXNIP TXNRD1 UBC ULK1 ULK2 VDAC2 VEGFA VLDLR WIPI1 WIPI2 XBP1 YWHAE YY1AP1 ZEB1 ZFP36 ZFP69B ZNF419
